Paper: PMC13722596
Gene lists read by software from the paper's tables and supplementary files (Rummagene). Names were converted to human gene symbols, whatever the organism studied; row order is not kept.

Column: v1.xml-Table_1-Gene
Genes (10): CLN3, FOXG1, GEMIN5, GRN, MFN2, SPAST, SPG11, SPTAN1, TAF1, TTN
